Gene lists read by software from the paper's tables and supplementary files (Rummagene). Names were converted to human gene symbols, whatever the organism studied; row order is not kept.

Genes (1806): SVBP, NXPE3, AGTRAP, TMEM229B, LRRC45, PLA2G4C, GET1, TYW2, MYL5, ARHGEF2, GNG2, RAD51C, RNPEP, SLC35E2B, ARHGAP32, IFNAR1, STRN, CCZ1B, SLC22A16, TRABD, CDA, SHMT1, ZNG1A, GAR1, RPLP1, NRBP1, VCL, EVI2B, STK32C, IER3, CSRP1, AKT3, GPR180, TGOLN2, POM121, AGAP9, VRK3, MAD1L1, UBXN11, SMAGP, ZNF638, RBM15B, TRMO, ATP8B4, ZCCHC2, P2RX4, RTF1, KLC4, MRPL14, SCLT1, FUCA1, ALS2, PLCL1, D2HGDH, PNP, TOR1B, ACSF3, MAPK7, ST6GALNAC2, SNAPC3, NCF1, HSD17B12, RASSF4, CAMK1D, MRPL54, RPL28, USP49, NOC2L, TCHP, CDK5RAP3, POLR2G, PRDX2, POLR2J3, NOP10, VPS51, CACYBP, PIM2, CCDC69, PECR, FAM32A, ITGAV, BTBD10, CYBRD1, SULT1A1, TRMT1L, SPATA20, SPSB2, RETREG1, MLST8, NHERF1, SLFN11, ACCS, NHSL3, ST7L, RPL37A, BAIAP2, ZFYVE27, MS4A6A, POLR2I, HMGN5, SLC25A35, SHISA5, ENPP4, NCDN, C16orf54, E2F2, C11orf71, ARL16, SHKBP1, PSTPIP1, ACSS2, ATP9B, ECH1, HLA-DRB1, TULP3, LCAT, RFLNB, COX4I1, POLR1D, SLC11A1, SETD9, ATOX1, TAGLN, XKR8, TRIM58, JAML, MILR1, GTF2H2, CASP7, SEC61A1, MANBA, TCAF1, TXNL1, SUCLG2, VNN1, UTP20, AREG, EHD4, ZSWIM6, USP38, MYO15B, WDR6, NSMCE1, PI4K2B, OSCAR, CD9, IL10, ACSL5, RANBP3, THEMIS2, GNLY, GALNT10, KCNMA1, PRSS21, F13A1, OGFOD1, DNLZ, LGALS9, RPS16, TYW1B, BTN3A2, ZC3H12D, OLFM1, RPL9, FYB1, CARF, SLC20A1, S100A13, UPK3A, KIAA0040, RPL12, RIN1, NDUFS8, ADSS2, TYSND1, TFIP11, STON2, HLA-DQB2, MGST3, C2CD3, RPL13, MMP17, TBC1D4, PSMB9, BUD31, USP15, MALT1, RMDN2, ARPIN, IPMK, RER1, TRIB3, ATP6V1D, AKAP1, NUDT18, FBXW8, PCNX1, PAOX, HK2, CD36, ERAP2, RCBTB1, SNAP29, NEK6, ITGAX, PPP4C, RASA4, COXFA4L3, C4orf33, KNDC1, ROBO3, LILRA6, HAL, DYNC1LI1, AFDN, PCTP, RNASEH2C, KIF13A, ALDH3A2, DHX30, CCDC50, BET1L, TAF11, FBXO45, DAB2, ADISSP, ZYX, ATP1A1, CD99L2, OAS1, ACP3, DDX17, NLN, MAP3K7CL, BAZ2B, HLA-A, CLPTM1L, MGST2, MGRN1, LHPP, STK39, ELP5, LGALS3, SIRPB2, SLCO4A1, TGM2, SNAPC1, RPS3A, NCOA4, EXOG, SLC46A2, CSF2RB, FCER1G, MXRA7, CXCL1, ZSWIM9, SLC67A1, GADD45G, TMEM185B, TRIM27, FAM117B, CHST13, NEU4, ORAI1, RHOU, PICK1, POLR2L, LILRB4, CAP1, SNX27, CEACAM3, RSBN1L, EHD1, DCK, S100P, GNAS, SDR39U1, L3HYPDH, RPS19, ZNF205, LIN7A, PPDPF, JAZF1, SLFN5, ZNF100, DCAF1, RPH3A, ZBTB38, GAPVD1, TULP4, FIZ1, SNRPD2, BRF1, TSPAN33, ZNF708, CHCHD10, CLEC12B, THADA, BBLN, NFKBIZ, RGS10, KRT10, FMNL1, ZNF598, TMEM14C, ANXA5, IFI30, SNAI3, TMEM209, ENDOD1, TBKBP1, GPATCH1, NME4, KATNAL1, TBC1D10C, TMEM258, OSGEP, EGLN2, PHYKPL, WDR45B, PMAIP1, RGS1, DNAJC15, GK, TESK2, NAPRT, KCNMB4, SCFD1, TSPO, CRTC2, PEAK3, BRD10, SH3GLB1, EIF6, ACP5, MAN2A2, IQGAP1, SNAPC5, LIN54, IL15, PRMT6, GLA, SEC31B, POLR2J2, DNTTIP1, SH2B2, CCZ1, SEL1L3, CLECL1, LILRA5, MOB1A, METTL21A, USF1, S100A8, DDX42, GPX4, EOGT, CYSLTR2, IGFBP6, TNFAIP1, CTSL, PSD4, ATXN1, FCGR2B, SUFU, GATC, PKP2, NFE2L2, METTL9, PPIL2, ZNF333, WHAMM, MAPK13, DUSP2, SIGLEC14, WDR70, HLA-F, ABITRAM, LILRA4, IFT57, SH3BGRL, FLNB, TM6SF1, UBE2J1, CPT1B, RFTN1, ZHX1, CHST2, LGALS2, SMOX, SLC38A7, TNFRSF10D, TNNT1, TUFM, MCAT, ADGRE1, BAK1, ADK, CALM2, ALDH16A1, SLC41A3, MIX23, NOTCH2NLC, TRIOBP, CDC42EP2, DBI, ZNG1B, PFKP, CIMAP1B, SURF6, HPSE, TMEM170B, GFPT1, BTG3, NCAPD2, DSTYK, TIGD2, NT5DC2, ZNF341, SIGLEC10, MCOLN2, FAM89A, SLC33A2, DDT, FCAR, RALA, MMEL1, SDHC, SLC12A7, GAA, UTF1, STAMBP, FNDC3B, TMEM167A, CITED4, CTSW, SIL1, SMPD2, PLAUR, CDH23, FAM20A, ZSWIM7, NBEAL2, LRRC8B, BLTP3A, NTNG2, TKT, TTC9, LRMDA, VMA21, CUX1, ACAA1, HLA-DQA1, REPIN1, ZNF143, RNASE3, ERAP1, METTL2B, MZT2A, NCK2, SIGIRR, TLR7, TAP2, RUSC2, TMEM220, DIS3L, NLE1, MSR1, MARCO, C11orf21, SHTN1, HAX1, ZNF517, CST3, CAT, PLK2, ZG16B, NDUFA10, IMMP2L, CD55, CMPK2, SIMC1, ARHGAP21, SEPTIN2, PIM1, LINGO3, CAPG, DMXL2, GATD3, APOBEC3A, IFRD1, RFXANK, ZFAND5, KDM6A, SERINC5, GABBR1, ZNF721, MFN1, ANKRD28, TPM1, PPHLN1, HDHD2, ARHGAP6, ATP1B3, TRAPPC2L, RNH1, SSU72, NSFL1C, PPP2R3C, TUBGCP2, PLEK, DNAJA4, ADCK1, ETFA, BBIP1, SF3A1, GLT1D1, FLYWCH1, ATP23, CSGALNACT1, FRAT1, MRS2, KCNMB1, GALNT6, SLC2A9, TACC1, CBL, SLC25A29, CD180, COTL1, EPB41L2, NDUFS4, PLXND1, MCUB, DUT, ENC1, SLC17A5, RASSF5, NAPSA, TSPAN4, NLRP12, HCAR2, RAC1, RP9, SIGLEC5, NGDN, HINT1, NRDE2, KLHDC2, MRE11, CALM3, GSN, SH3GLB2, MKNK1, ACBD3, ESYT2, EXT1, YME1L1, TMEM45A, LYRM4, ARPC5, MAP3K11, EXOSC6, PLGRKT, DCBLD1, DGKQ, POLR1H, U2AF1, DNM1, EIF3G, ACYP2, PRDM1, ZNF749, GIMAP2, CLN6, SEC23A, MBOAT7, CNOT9, HDDC2, SDCCAG8, ELOA, COX6B1, ZNF77, OXLD1, TLR5, TXNRD1, SWT1, RNASE2, VENTX, CEP85L, TAOK3, UBALD2, SLC26A11, ADA2, KMT5A, GGA1, RCN3, SLC8B1, CPPED1, SFMBT2, KIFAP3, CEACAM21, JUN, TATDN3, TBC1D14, SELL, GPAT3, KDM1B, CLMB, TFRC, RPL14, EIF2B2, CPSF1, CSF1, CDS2, CHST7, RBM34, BATF3, TREM1, EIF2S3, PFKL, STMP1, NEDD1, PIGP, SCN1B, RNF166, NBPF14, A1BG, AK4, PITPNA, RSRC2, POMZP3, MCL1, SLC39A3, PNKD, TIMM10, ERV3-1, RLIG1, KIF16B, CMC2, RAB11FIP3, NBPF10, TAPBP, H4C6, DAPK1, NINJ2, HDHD5, LAMTOR3, CARD19, TPCN2, KSR1, ACAD9, RPS6KC1, CAAP1, ARSD, GIMAP4, TM2D1, CES1, UHRF2, CHURC1, LSP1, EIF3I, SLC17A9, MINDY1, FAN1, RNF168, CTCF, NOP53, XBP1, FAHD1, RABIF, PLD4, HES4, STK38, WARS1, MFSD11, STAB1, IRF5, NFE2L3, AGA, GINM1, TMEM80, CLEC2B, ACSL1, CYB5R1, PNPO, CYB5R3, LGALS12, GNL1, CASP8, HLA-DRB5, RHOB, BLM, PSMB8, BPI, SRI, EBP, F8A1, REX1BD, HLA-DPA1, ATP6V1G1, IMPDH1, MGAT1, FIBP, HSF2, HLA-DMA, PUDP, SNRNP25, ASGR2, ABCC10, TEP1, TRIM37, LRRC41, RESF1, CDCA7L, YBX3, LRRFIP2, POLI, PDXDC1, ZNF407, GRAMD1B, ERBIN, HLA-B, MRPL51, RPS6KA4, SPIN2B, RCL1, PPP1R16B, PGM2L1, PSAP, RPAP3, NR2F6, CNTLN, ANKRD11, DNAJC21, DONSON, PLSCR1, ZC3H18, LRPPRC, KCNE1, ITGB3BP, HDLBP, ORC3, B3GNT8, MOSPD3, YIF1B, CAST, IGFBP2, MAP3K2, ARL6IP4, IPO9, YJU2B, HBB, DCAF13, EBPL, FLOT1, DCP1B, CAMK2D, UIMC1, LY75, HAUS4, NBPF15, COQ7, LIN37, PANX1, ATF4, TTC3, PVR, ATP5PO, RPL22L1, MAP7D1, TRAM2, CCS, TANK, ZNF641, LYPD3, HACL2, C2orf68, DYNC1H1, HLA-DQB1, RALGAPA2, DOK2, USP53, OSGIN2, MAN2C1, PSPH, NTSR1, COL9A3, TFPT, MRPL21, FAM3A, PI4KA, ATP5F1A, NCLN, PARK7, TNFSF13, RPLP2, TICAM1, ENOSF1, TMEM259, RPL10A, LIPA, PLAC8, PAPSS1, SKA2, LARP4, ACOX1, IFITM2, THRAP3, RBP7, H2AX, STYXL1, TGFBR2, PTTG1IP, GPR65, GGACT, NECAP2, RETN, NFKBIB, RHOF, TBC1D5, ZNF174, AGPS, FLVCR1, TAPBPL, NAAA, CUL7, SLC16A6, PRCP, RRN3, NUDT14, ANKRD36B, HMGB1, CCDC122, THAP11, MARK3, SHLD3, GIMAP1, NDUFA3, HNRNPL, IFT38, KLF5, SMDT1, KLF9, DECR1, UBOX5, KNOP1, QSOX1, CCDC25, GTF2A2, ARFGAP3, TUBB6, CPNE3, GMFB, WASHC2C, GPR84, TDP1, GM2A, BANP, MAOA, ZNF736, LGMN, B3GNT5, CENPU, PDSS1, PCYOX1L, SCOC, TIGD1, ZNF880, RPS9, EDC3, LST1, RAB2A, AP3S1, C9orf78, COX14, PDGFC, BCAT1, SMAP1, ZNF506, HEATR3, ATP5F1D, CSF1R, PF4V1, CYB561D2, NDUFS5, NBDY, PJA2, SAMHD1, PCMTD1, OLR1, RTN4, TMTC2, ERO1A, TMBIM4, UBC, ZBTB39, MS4A4A, SERPINF2, CCDC124, PYGL, C1orf122, CALHM6, SPARC, ASPSCR1, SMIM20, ABHD11, NQO1, U2AF1L4, ENGASE, APRT, DEGS1, DHRS1, ANXA6, UBE2E2, AP4E1, COMMD1, TOM1, PPP5C, FKBP1B, ZNF814, DDX11, ARL14EP, RPS17, NAA60, CDC16, OGA, RICTOR, NDEL1, TUBB2A, PGM1, FOXN2, HSPBAP1, SERINC2, PIK3R1, GPR160, MAPK1IP1L, TP53BP2, RBMS2, DHRS4, OTUD1, MX2, COIL, BTN3A3, TRPM4, CLMN, MIMS2, OCEL1, RSRC1, ZNF37A, TMEM101, MYL12A, DST, GTF2H5, UBAC1, MIEF2, B4GALT7, TRAPPC4, SH3BGRL3, ST14, ZNF266, ABHD2, SULF2, ADRB2, TAX1BP3, MS4A14, ZFAT, H4C8, SMIM3, S100A9, SEC24A, TRMT61B, CHAF1A, MOB2, TP53INP1, ARHGEF3, MYL6B, SWAP70, SREK1IP1, STX11, BCL2, PPA1, STXBP2, MRPL36, SGK1, LAP3, MMP19, TMEM9, CARHSP1, SAXO6, PTPN12, ZNF91, PABPC1, RNF138, CTSH, LONP2, EIF5A, NPIPB5, DNAJC19, ERVK3-1, BTRC, TECPR1, SPG7, NPC1, NDUFAF8, FBXW7, TELO2, RAPH1, MNDA, MAK, NBPF26, SLC39A10, PRELID1, DCAF4, CCDC66, LMTK1, DCTN5, CFDP1, S100A12, VAPA, POLR3H, PLEKHA8, IL1RN, CKAP2, CHSY1, DMAC1, CD40, POLR1F, GCNT2, SYS1, ZNF493, TMEM176A, YOD1, FRY, ING5, TBC1D22A, VASH1, ATIC, TATDN1, RAD17, WTAP, WNK1, BST2, NDUFA5, EEFSEC, NXT1, EPB41L3, NANP, NONO, SNX20, TNNI2, ZNF83, CPSF4, NRG1, BARD1, AUTS2, MYO7B, RCSD1, PSMB2, ALDH3B1, ZNF589, CPD, COA1, CDK2AP1, PIGM, RECQL5, IRGQ, HNRNPM, ACTL6A, IQGAP2, NUDT2, RHOBTB2, PPT1, RPS3, EVA1C, SRP72, ZNF844, ULK1, SACM1L, SMAD4, CC2D1A, PSMB4, MXD3, FDX1, C15orf61, AHR, ANPEP, COX6A1, MT2A, MYLK, LYPD2, PPP6R2, FARS2, AVPI1, CNDP2, PARG, NCOA2, MRPL43, FDFT1, NDST1, CBX6, RPL22, NSF, TMEM128, DGAT1, ZNF429, COMMD5, MAP3K1, PREX1, CD53, CDK16, LAIR1, ADI1, MROH6, CRY2, TRAM1, ALDH1A1, CRYZ, ARHGAP4, PHLDB3, LGALS1, CPVL, CDKAL1, MFSD6, ADHFE1, EPSTI1, CLEC4F, AKAP13, ASCC3, IKBKE, NDUFA12, GSTM4, MTCH1, VIM, OSBPL5, P2RX7, PLD1, NDUFC2, TMSB10, CYTH2, MPRIP, GSTM2, CUL2, PARP8, TGS1, JOSD2, APOBEC3B, CARS2, MRPL34, PID1, TRMT6, POLM, DNASE1L3, CIB1, SIAH2, PAX8, PAM, TMEM126B, UCP2, MAP2K2, HPS3, RPS26, CISD1, DDOST, GOLM1, LPGAT1, PLAAT3, CNN2, PGK1, PLCB1, FLYWCH2, ZNF875, SMC3, SH3BP1, ASAH1, SLC7A7, TSPYL2, DENND5A, NFYB, DOHH, RPS6KA1, SPIRE1, PLP2, ABL2, MARK4, TYW3, RUBCNL, TTC4, ERCC1, DOCK10, PDPR, CILK1, PTGIR, FOLR3, DRAM2, ODC1, FAM110A, IKBIP, CRYBG1, SUDS3, ASGR1, CAVIN3, OLIG1, MAP3K5, TFAM, ZDHHC14, TCAF2, ARL4C, ICAM3, PPFIA1, PNMA1, PPWD1, METTL4, DEF8, CCT8, TSLIG3C, GNAI2, NDUFAF6, HAGH, TRAPPC9, KLHDC7B, HMGXB4, GPR34, PAXBP1, TBC1D23, HEATR5B, ALG11, TCF7L2, ETV7, PADI2, CLEC12A, FAM20C, MICB, PTPRJ, PMM2, PET100, RETSAT, CEP128, ASB6, TJP2, PARVB, FTCDNL1, CCR1, EFCAB13, COA6, TSTD1, ECHDC3, LSM10, SNX29, LSM8, NPRL3, ZNF385A, HLA-DQA2, ZFYVE16, CENPC, DYNLT3, SIDT2, PROK2, PPIA, TMTC1, PCBD1, ARRB2, TMEM223, VNN2, UBTD2, LETM1, CLEC7A, VMO1, RBM19, ABR, SGF29, ANXA4, ZDHHC13, MARCKS, SUSD3, PCGF3, BRI3, HIP1, RETREG2, STEAP3, TP53I3, S100Z, RAB29, SPAG1, PPP1R17, THBD, DDX54, GOLGA8A, UPF3A, PHB2, H3-3B, TLR8, ATP5PD, HLA-DPB1, HPS1, RTL5, YEATS4, CAPZA2, THBS1, MFHAS1, TOMM7, NT5DC3, CD37, PILRA, PIN4, TMC4, HOPX, SUSD1, ACTA2, CPNE2, NFIX, EMD, TLE5, ARHGAP9, BIN1, STRADB, ATP6V1F, STARD10, DDIT3, CD302, RNASE4, KCMF1, ZNF124, U2SURP, MBTPS2, NDUFV1, ARAP1, NDUFV3, C9orf72, ARFIP1, UTS2, GNG5, TBC1D1, SHROOM1, NID1, TRIM38, LY86, KRR1, MGLL, TGFBI, LDLR, SPTBN1, PEX7, SFXN4, GPR35, ITGB2, GSAP, SLC71A2, PCF11, AFG2B, TNFAIP6, FXYD5, VAMP4, NUAK2, FARSA, DUS3L, ARHGEF40, COBLL1, TAF8, VCP, GASK1B, IFNGR2, ZNF32, GSTZ1, CD52, IWS1, CENPX, SSH2, ETFDH, MEFV, SAR1A, AIF1, POLR3K, EVL, LILRB3, CRIP3, NCSTN, FRAT2, GYPC, ZFYVE28, MED22, ARF4, IER5, EPAS1, DENND10, MPHOSPH6, ACP2, RNASET2, TMOD3, SNX16, PDCD6IP, PSTPIP2, MFN2, CARD8, MOSPD2, SERPINB1, DEMA1, IFITM3, LY96, DOCK11, CAMLG, IVNS1ABP, C15orf40, TCIRG1, CPED1, C3AR1, PHF20, MAF, NUP50, CFLAR, ABRACL, SLC36A1, UPK3BL1, CRIM1, MRPL40, SIK1, DPM2, ITFG1, SNX19, PLEKHO1, HMGN1, SCCPDH, SIRPA, RPL31, RRP12, MON1B, ZNF669, ARL17A, EIF4H, TK2, CNTRL, ARL5B, DHRS4L2, PRAM1, HERC3, ZNF707, WSB1, SETD6, TAMALIN, NTPCR, CD109, CCL4L2, TTC39C, ABCC3, ZMAT3, IFIT5, LILRA2, MAPKAPK3, KDELR2, GRINA, ZNF230, MTHFS, COPS3, SERPINB6, NDUFA2, CD101, FRG1, CORO2A, ULK2, POLA2, SMPDL3A, KBTBD7, NEK3, C17orf67, IFIT2, CFAP410, MRPL12, ANXA1, TBC1D2, CPNE1, HDGFL2, HLA-DRA, TRIM11, CCDC170, FRS3, ARRDC4, NEIL1, MAP4K1, CHMP1B, SIGLEC11, ADCY3, ATG16L1, HK1, PTGR3, CD48, EPHB1, DDX60L, SMG5, ZNF467, BAX, RBM6, GDPD5, SYNC, CTDSPL2, UCHL3, SRGAP2C, FFAR3, LMF2, RPS7, ROGDI, NMRK1, HEBP2, GSDMD, SMIM7, NELFCD, IFI27L2, SIRPB1, MAP2K4, THOP1, POLR1E, CYREN, GPR27, ZNF780A, ACKR3, XRRA1, MXD1, RIN3, ITIH4, CHPT1, CLEC4E, RIC8A, ANKLE2, MSL1, MX1, CFL2, ACAP1, CERS4, RDX, MRPL23, ZP3, CCNDBP1, KCNN4, HP, RPF1, DSTN, VSIG4, CACNA2D4, GTPBP8, BORCS7, DEF6, SPAG7, HIPK1, NRBF2, CD151, BLVRA, DARS1, TPGS2, RPS5, RBM33, CHKB, NUDT7, ZNF600, GTF3A, ULK3, FTL, SMIM26, ITGA4, CDKN2A, GRAMD4, LRWD1, ECHDC2, CLN8, KLF12, IL27RA, PRPF31, IFNGR1, CCDC7, ANKRD54, MRPL42, AGAP3, RRP7A, NSUN6, H1-0, TSEN54, XIAP, HUS1, YIPF6, SLC25A36, PTPRE, GLUL, ALOX5, TMEM64, MFF, PIM3, TPST1, CDC42, UQCRQ, GBE1, NT5C3B, SLC24A4, CLIC2, EFCAB11, PARP14, FZR1, NAGK, TRAPPC6A, LILRB1, TIMM8A, PFAS, TMEM79, TNFSF10, GRAMD1A, SLC2A3, PYROXD1, UBE2D1, ACSL4, GLIPR1, GPR137B, DHRS13, EAF1, LYZ, NKIRAS1, LHFPL2, VSTM1, CFAP20, HSBP1L1, NSMF, PYROXD2, RBM44, FCHO2, GLMP, UBE2D3, PARP3, TOB1, DYSF, WDR18, GAMT, DYNLRB1, BRWD1, SAT2, LRRK2, ZNF185, FCN1, PURA, RAB24, RUNX2, FHL3, UPP1, RPL36AL, PLD3, LTA4H, KCTD3, ELANE, CNPY2, CASTOR2, CTBP1, PRKCB, NECTIN2, CENPN, TYMP, EMB, RAD1, HLA-C, CCDC24, UAP1L1, RBM3, CISD2, GPX7, RNASEK, S100A10, MRPL3, ERG28, ATP5MC3, CSTA, CDC42EP1, ZNG1E, INO80E, SMARCAD1, RB1CC1, FAM76B, HPS4, KHK, C19orf33, GNG10, DECR2, SEPTIN1, TMLHE, EPHB2, CLEC4G, DDB2, RPH3AL, AP4M1, MKNK2, MTSS1, HSD17B11, TRIM66, NFXL1, ANAPC13, CD4, ZNF43, TMEM160, FOXO4, CHMP1A, SERPINB10, G0S2, TPRKB, NQO2, AKAP10, GCC2, RNASEH2B, SCARB1, RPL8, IGSF6, NAA38, NBPF19, NINJ1, MFGE8, SRSF2, LSS, PRMT2, RPL7A, EREG, IDH2, PPP4R1, RPS24, SRXN1, CHMP4B, HCLS1, LITAF, NIF3L1, CRACR2B, CCL3, SERPINA1, CTBS, MZT2B, PPP4R3A, ARMH1, RAD21, TEX264, VDAC1, TXNL4A, HEBP1, NDUFB2, DGCR6L, RDH13, ZNF621, SIRAL2, PADI4, DDX5, SULT1A2, ABTB3, PEX6, MCOLN1, NME1, SULT1B1, ZNF586, DYNC2LI1, UBE2Z, ZNF593, NFE2, RAB4B, BCL2L13, CLDND2, DNAAF1, TRAF5, FBRS, ABCD1, ZNF805, GLRX5, SYNGR1, LMAN1, HP1BP3, THUMPD2, WWC2, SCO2, CYP27A1, EIF4E3, COX7A2L, YBEY, MAP3K8, CHCHD6, SUMO1, POLR3E, ELP2, GRHPR, ZMYND15, CTSC, CMKLR1, FAAP20, NOTCH4, PGGHG, ETS2, WRN, MIF, GBA1, SMPD4, SURF1, GTPBP10, PIGO, HSPA6, SQOR, PTPRN2, SLC8A1, NME2, TCF12, CRISPLD2, RPL18A, FAS, HELB, BSG, COG4, TAGLN2, NBPF12, MMP24OS, SLC25A13, GSTM1
Column: 41588_2025_2266_MOESM3_ESM.xlsx-Supplementary_Table_13-Unnamed_3

Genes (143): PRKX, CRTC3, FADS2, FADS1, ETS2, MARK3, LIAS, IRF4, PDE7B, IRF5, ELF1, WDR36, ARHGAP4, ITGA4, CERS6, YOD1, MCL1, CXCR4, RPS6KA2, CD40, DSE, HIBCH, FAM32A, DEXI, IL18R1, CLECL1, LILRA6, ANKRD52, NOD2, SESN3, PLD4, ABTB1, TCHP, TMEM258, SGF29, PGAP3, CTSA, ZNF165, GLB1, PRXL2B, KDELR2, FRAT2, TNFSF14, ELK3, ARAP1, ELMO1, TPCN2, FOXO1, CCDC88B, RRP12, GSDMB, BLOC1S2, GPN3, GRB10, PFKL, IL18RAP, CD83, INPP5B, TRPT1, LY75, SOX4, HS3ST1, RPH3A, CLNK, PADI4, MCM6, ORMDL3, PILRB, MLX, PILRA, GAL3ST4, NFKBIZ, HIC2, LITAF, C5orf15, GPR35, UBE2L3, SIGLEC5, ZBTB38, GPR146, SLC2A4RG, SFXN5, STIM1, TMEM39A, RASGRP1, GPR65, RRM1, GPN1, KLRK1, KCNN4, IQCN, PIP4K2B, DARS1, CD226, RPS6KA4, IRF1, MPST, CIITA, FGD6, OARD1, RNASET2, DNAJC4, ZFAND2A, ATG16L1, CCR6, PPP1R12C, SP2, LPAR1, FAM167A, CDKN1C, IKZF3, COX19, ZMIZ1, CMC1, APOLD1, ADAP1, CD63, SLC15A4, DENND3, ANKRD55, OSGEPL1, NSMCE1, IQGAP1, YDJC, TMEM50B, SYNGR1, BLK, STARD3, FADS3, RPS26, GABARAPL1, USF3, C19orf44, SIGLEC14, IL4R, GADD45G, RPS9, CLEC2D, IKBKE, EOMES, AGPAT3, FZR1, IL6ST
Column: 41588_2025_2266_MOESM3_ESM.xlsx-Supplementary_Table_19-Unnamed_6

Genes (5): MT-CO2, MT-CO3, MT-ATP6, MT-CO1, MT-ND1
Column: 41588_2025_2266_MOESM3_ESM.xlsx-Supplementary_Table_23-Unnamed_3

Paper: PMC12339405
